Gene lists read by software from the paper's tables and supplementary files (Rummagene). Names were converted to human gene symbols, whatever the organism studied; row order is not kept.

Genes (589): GPN2 BRMS1 FCHO1 POLR3H NUTF2 XRN2 E2F2 NCBP1 E2F5 MYO7A MTBP SCN3A COX7A2 ATG9B DDX18 UVRAG CACNA2D1 UBAP2 IP6K1 FERMT2 PLCB1 NF1 VPS29 DNA2 ZDHHC11 CACNA1A DCUN1D5 TNPO1 SFI1 LZTR1 ALG8 CEP164 ZDHHC13 CRYZL1 PCNX1 NTAN1 LLGL2 PLCD3 VAC14 SLC9A9 SNX15 DDX54 XPO7 BAGE4 EXO1 SLC66A3 TMEM181 HIP1 RAPGEFL1 ZFC3H1 PCYT2 EML4 FCHO2 SNRPC GBE1 STAM TGS1 AOX1 PPP5C VPS11 SCN1A MAPK10 SBNO1 ASPSCR1 RHCG DOCK5 CUL1 SRP68 CCDC28A LAMC2 CTAG1B WDR27 CHD3 TBPL2 TRAPPC10 BAZ1B PPP2R2B PTPRA USP21 GPNMB MAU2 MYO7B TRIT1 CYB5R1 SLC66A1 RAPGEF1 CEP44 ZNF207 CUL2 BRAF CAPNS1 RALGAPA1 RIC1 PPME1 PAXIP1 MAPK8 COL4A3 RPL4 PDE4D GLS2 DYNC1LI1 KYNU PIGB PDE6D PPAT CHL1 REV3L OAT MORC4 CNIH4 SLC9A8 MATN4 KIF6 IFT80 SCN2A PROX1 SLC30A5 ALG6 TUSC3 ZDHHC17 NIPBL CHST5 CFAP44 SCN8A RCL1 UPF1 CTAG2 SYT16 SLC9A7 CCDC28B MAPK11 USP7 RGSL1 GBP2 TPTE2 MAPK1 RNF123 MATN2 MED23 SPCS2 EIF3I DOCK2 ZDHHC9 ADAM23 RASGRP2 EXOSC9 TPO CACNA1D CACNA2D2 LAMB4 BTAF1 DCP2 RECQL5 TM2D1 MAPK9 UGGT1 SCN10A DRC3 GNAI3 AP4E1 SPC24 TPTE SRPK1 MAPK3 AP1M1 SLC12A6 CRTC2 MAPK13 XRCC5 SGIP1 MGAT4B KIAA1328 CEP41 UBXN4 YBX2 CLCN6 RTTN SCN5A MYEF2 CSNK1G1 ADGRE1 CCPG1 ADGRL2 NAA16 VPS35 PPIL4 FAN1 NEDD1 LYST TMEM107 CACNA1I HSPA4L GPAA1 TCEA1 EXOSC2 RNPC3 DRG2 UBA3 UGT3A1 NUP160 ZDHHC14 ARMC8 NUP210L BLTP2 STX6 ZNF528 SRI CCDC43 MYO1E RABL2A DISC1 VASH1 INSIG2 RHBDD2 CDK5 CCNT1 ACTL6A OCRL SLC25A30 BRMS1L IFT88 CACNA1C PHYH NCOR1 CDC45 CGRRF1 EED OCA2 CUEDC1 MLXIPL TBCE GMFB HPS1 CAPN11 MLXIP XPO4 SPCS3 E2F6 SCN4A SSR2 SLC8B1 AP2A1 CEP170B RASGRP3 DSP CEP78 PFDN5 DERL2 PDCD11 DOCK4 FFAR4 GTF2A1 ALG3 DIAPH3 PTPRO ACTR10 CAPN2 MYO1F HARS1 VPS52 IP6K2 DDO STXBP5L CLCN7 IPO5 CAPN3 CUL4A FYN MYH14 LSM8 USP32 SPO11 RAPGEF3 LSM5 CIP2A RPP30 PIM2 UBL5 IPO4 PLCB3 UBE2H GARNL3 STX10 SMYD3 LY75 ARPC5L DNTTIP2 NUP210 SLC25A16 THOC2 RABL2B SMYD2 METAP1 IK AHCTF1 SRPK2 DYNC1LI2 USP10 CCNT2 SLC12A9 CYBA FER TMEM41B TCP1 EML1 AP4S1 ADAM18 AP1M2 IP6K3 RPF1 MRPS18B NAPG STK11 HNRNPL MEX3D GTF2H3 TRPM7 DOCK1 PSAT1 UGT3A2 EXOSC5 CIAO2B RABGGTA CATSPER2 TECTA SSU72 POLE2 ZDHHC5 CACNA1E SMC3 PRP4K MMGT1 PHC1 XDH DRAP1 CAPN9 MYCBP AHSA1 PTEN DRAM2 CHD9 ORC3 SAGE1 GFUS GOSR1 NOL11 GAS2L3 TRAPPC8 WAPL BRF1 MAPK12 E2F3 KIFAP3 FIG4 SLC9A6 SPAG9 TMEM87B VBP1 ATG9A IFT122 RNF38 TAF2 PIK3C3 IPO9 MMP1 ADAT2 TMEM87A CAPN1 SMS RFX7 PCTP AP2A2 IFT74 SMAP1 PRPF4 ASCC2 UNC45B POLR2K HTT ROBO2 KRTCAP2 GBP5 MATN3 TSPAN13 ANKRD13C SLC12A7 PLRG1 SLC44A2 CACNA1G MYH11 ATP6V1B2 ARHGAP11A DCTN3 SPAG16 POLR3C RASGRP1 LRIG2 PSMA1 EML2 ATP6V1A SSH2 GBP6 GBP3 WDR41 XPO5 AP4M1 DNAH8 ATOSB NCBP2 WDFY1 MBTPS2 PNPLA1 ZC3H8 PLCB4 DOCK3 CAPN13 INSIG1 SPAG17 HMBS TAF7L ZNF318 VPS25 GOLGA7 ABCG2 DIAPH1 GBP4 HADH SLC44A4 NOL8 PLCB2 MSH3 PRIM1 LYSMD1 HARS2 RNF17 OXCT1 IPO11 ALG12 LMBR1L VPS13B CHD1L ASZ1 PPP2R2C TATDN1 SLC25A14 CACNA1H CACNA1B CUL4B ZDHHC1 TMEM33 SLC12A4 USP2 RNF175 WDFY2 POLR2E SLC39A6 LMBR1 ZCCHC8 ZDHHC19 DIAPH2 ZDHHC16 MORC3 TCEA2 PAIP1 EIF3K FTSJ1 ZC3HC1 SCN11A CACNA2D3 POLR2C SBNO2 LGR5 RELCH PIGP LLGL1 USP14 TMEM44 PEX16 SRP72 CTNNBL1 ZPR1 SLC12A5 PPP2R2D DCTN6 CATSPERT STX8 PIGN RBBP9 SCN7A SNX5 ERCC5 RPL29 MAPK14 POLA2 RAPGEF4 RAPGEF5 HSBP1 CUL5 E2F1 RAF1 PIK3AP1 DDB1 PRMT1 TMEM80 MATN1 MAEA UFD1 PSMC4 DERL1 CACNA2D4 GJA1 NLRP8 TTC23 NUP107 TNPO2 PARP1 ATG3 ARPC5 CHD5 FKBP3 SMAP2 SRSF10 BRCC3 PLA1A GAK EXOSC1 ELOF1 DMC1 CRAMP1 HNRNPM TSPAN31 DAP3 GPN1 ESRP1 NLRP9 IFI27L1 TSPY2 AFF2 CACNA1S TSPYL2 FGA NLK MED14 HDHD5 MYH10 BLM DLG1 SLC6A12 RFX5 GAR1 ATXN10 ZDHHC8 NUP155 KCMF1 GCA SSR3 PCSK1 ARMC9 TXNDC16 DCAF4 MAP4K3 RAB6A PPP2R2A ZC3H6 SERINC5 PLCD1 MCTS1 RAB6B BZW2 MYH9 HNRNPLL HECTD2 SLC44A5 HAL NUP58 GBP1 CHD4 RNF121 LSG1 ABCB8 SLC35E3 RFC5 PDPK1 MYO10 NAA15 SRPK3 ACTL6B CACNA1F NUP205
Column: 12859_2017_1801_MOESM4_ESM.xlsx-Supplementary_Table_5_txt-gene_name
Caption: introns were downloaded from the U12DB website [51] (http://genome.crg.es/cgi-bin/u12db/u12db.cgi), and listed in Additional file **4**  U12-type and U2-type intron sequences used in the study. This file contains U12-type and U2-type 5′ and 3′ sequences and their associated gene information. (XLSX 69 kb)

Paper: PMC5629565
